Paper: PMC8500094
Source: Rummagene, which extracts columns of genes from supplementary tables. Genes are given as human symbols even where the study used another organism, and not in the table's order.

Column: Table_1.XLSX-Table1a_DEGs-Unnamed_0
Caption: 10%-fold-change (FC) threshold across the MGE subtypes from both brain regions (Figure 5A and **Supplementary Table 1**)  Click here for additional data file
Genes (773): MUSTN1, DLEU7, SNCA, PCP4L1, SHISA6, TMEFF2, PDGFA, CHL1, LGI2, SYT10, NCDN, KCNF1, SYN2, PLXNA2, SLC4A4, SSTR2, CADM2, JUN, RNF122, RAP1A, DGKB, GABBR2, PLIN3, TMEM130, BEX1, ATXN1, IGFBP4, PCDH11X, CALB1, EGFR, TRPS1, VGF, FKBP3, CLSTN3, TMEM108, KCNAB1, ARL4C, CNTNAP2, CNTNAP4, SLC2A13, TMEM178A, PVALB, GRIN2B, MAP4K4, INA, VSTM2B, CADPS, PELI1, NRP1, CX3CL1, FLYWCH2, RELL1, MAF, TENM2, RGS8, LHX6, PRKCB, PITPNC1, DUSP1, PHLDA1, LRRTM1, VSNL1, SECISBP2L, SYN1, RGS16, MTURN, FSTL5, AMN, NSG1, RBFOX3, CNKSR2, RASGRF2, SH3GLB1, SLIT2, CST3, TSC22D4, NPAS3, GABRD, SYNPR, SOCS2, SCRT1, FXYD7, MDH1, NRXN3, TUBB4B, EFNA5, CCK, RTN1, ADCY2, CHN2, PPM1L, STMN3, PPM1H, TAGLN3, GRIA3, ELMOD1, MGAT4C, DOCK10, CCND2, ITPR1, OAZ2, MGST3, GFRA2, RPP25, MTFP1, ENO2, PTCHD4, CTNND2, OLFM1, IGF1, PRDX6, CTXN2, ANK1, GRIA4, SNX10, SLC25A1, PPP1R14B, MAL, SLC30A3, KLHL13, PLCB1, RGS12, YPEL2, RTN4RL1, SHISA8, CA10, PPP1R14C, CPE, ZCCHC18, TNNT1, FABP7, NDST4, GRIA1, STXBP6, TUBB2A, TCAP, OPN3, ZDBF2, MGP, UBL3, WNT5A, AKAP5, TCEAL5, TMEM132B, TENM1, KCNK2, RAB3C, LIN7B, CTSZ, CYGB, CACNA2D3, SLC1A2, FGF9, RORA, CRHBP, MMD2, RIMS1, CAMK2N1, PEG3, KCNJ4, OSTN, PRKCG, ENC1, TMEM59L, CPOX, TTC9B, SNX18, DNM1, CPNE5, ARF4, SPP1, BRINP3, PCDH17, PCSK2, MOG, ETV1, SH3BGRL, SCN1A, OXCT1, GRIN3A, PACSIN1, BCL11A, PTN, SPOCK2, KCNQ3, NFASC, APLP1, KRT12, TUBB, PCDH10, SOX11, ATP2B2, KCNIP1, NELL2, GRM1, MYT1L, IGFBP2, SNAP91, STK32C, NOS1, ARHGDIG, PPP1R1A, KCNC2, PNCK, SLC24A2, HPRT1, YWHAH, TAC1, HPCAL1, AKAP7, MOBP, BEND6, KCTD12, SPHKAP, ABAT, COX6A2, CCNE1, HTR2C, LAYN, TNR, CNTNAP5, TALDO1, NTRK1, CHRM2, STMN2, MARCKS, NETO2, PLEKHO1, RESP18, CEND1, THY1, CRH, IMPACT, CPLX2, NUDT4, GPRASP2, LAMB1, YWHAQ, GLTP, DBI, NSG2, CNP, CDH13, BIRC2, HTRA1, SPARCL1, PKIB, SNAP47, PDE3A, CADM1, TSC22D1, CBLN2, MME, SPOCK1, BTG2, CACNG2, ATRNL1, MAL2, UBE2QL1, S100A6, FAM3C, PDE1A, LGALS1, EFHD2, RGS17, CELF6, HLF, CHODL, CENPA, CHGA, RUNX1T1, RIT2, TESC, NEGR1, LGI1, PARM1, CORT, GNB4, TOX2, KCNMA1, CTSV, SYT7, HAPLN4, CREG2, RAPGEF4, CAMK2N2, MYO5A, DISP2, PSD, QDPR, NFIX, QKI, NRSN2, SCN2B, TOX3, IGFBP5, GPR158, SATB1, RAMP3, SLC38A1, VAT1, NEB, GPM6B, ALDOC, NECAB1, PPFIBP1, EEF1A2, TRNP1, RASGRF1, CRYAB, ADARB1, PHF24, SP9, CALN1, CHGB, SLC24A3, CORO6, CNTN4, GADD45B, RGS10, RAMP1, DPYSL3, TSPAN2, UBASH3B, NDRG2, ATP1B2, GABRA2, PENK, AFAP1, SLC5A7, CALY, CD9, SPOCK3, SHISA9, OXR1, SYT1, TPI1, SERP2, TAC3, OPCML, EIF4A2, THRSP, PCDH7, ANKRD29, CACNA2D1, NCALD, CRABP1, SMAD7, RBMS3, MYH8, KCNK3, GNAL, CDH2, NETO1, NRIP3, CEMIP, ALCAM, PTPRT, BRINP1, NPAS4, NEK7, NPNT, C1QTNF4, PRUNE2, CITED2, NR4A2, MAFB, KCND3, SEPTIN4, CACNA2D2, GADD45G, LRFN5, SLC7A3, PGBD5, CAMKV, RXFP1, NNAT, DLX1, NTNG1, BASP1, MBP, FUT9, NOG, FGF13, SCN1B, MPPED2, SYNM, KCNH7, SLC32A1, ACHE, BAIAP3, CYP51A1, TACR1, TBC1D9, ADAMTS5, DNER, RELL2, JUNB, PYGM, CDH4, ARAP2, FRMPD4, CIT, TMEM91, GRIK3, IL1RAPL2, HSPA12A, TMEM65, BIN1, RGS7BP, OSBPL3, NRTN, ZIC1, NR2F1, SERPINE2, ENHO, PLCXD2, AHI1, DZANK1, RELN, DLGAP1, PLD5, RAP2A, PTPRU, MT3, BTBD17, GSN, SLC12A5, GALNT18, KCNC4, CALB2, TF, SCG5, PPP1R14A, ATP5MC3, RPL23A, H2AJ, SEMA6A, PLEKHA1, OGFRL1, HS3ST2, B4GALT6, RND2, PODXL2, GNG3, ARX, SCN8A, NECAB2, KCNMB2, HSPA1B, ELAVL2, NRCAM, FOS, CYRIA, TRHDE, REPS2, UNC5C, UNC13C, RBP4, RAB3B, NXPH1, ELAVL4, MEGF11, KIAA1217, PPM1E, NPY, AVP, GPR22, ERMN, KCNC1, GABRA4, TMEM132C, NDN, ELFN1, B3GAT1, RCAN2, TRPC3, NPTN, KIF5A, SERPINI1, TUBA1B, KCNIP2, NDNF, PRKCA, EPHA5, CALCB, UGT8, PEG10, CDH12, ACSL6, HMGCR, GALNT14, CELF4, LY6H, PLCB4, LDHA, GOT1, CPLX1, SEZ6, GABRG3, CTXN1, CAMK4, GABRG2, ILDR2, PRKAR1B, TRIM9, PTPRE, PAM, MYO1B, KCNC3, COL19A1, FRMD4A, KCND2, KCNS3, CHN1, RAB27B, HAP1, EGR1, CHCHD10, RASGEF1B, SLC6A17, ERBB4, VWC2, STX1B, COX5A, LMO4, SYP, SPATS2L, LYPD6, NPAS1, CNNM1, NRSN1, GLUL, AP1S2, ST6GALNAC5, DCLK1, KCNA1, SYNGR3, INAFM1, VAT1L, HCRTR2, SH3BP1, GNG2, LYPD6B, GRIN1, FABP3, YWHAG, TUBB3, TSPAN7, ACSL3, NT5DC3, ADCY1, GAP43, ZNF804A, CA4, TCEAL6, ZCCHC12, VAMP2, TMEM47, TIMP2, GPR83, GSTO1, GAD2, GDA, SEMA5A, ROBO2, NDRG4, ST8SIA4, PPARGC1A, EPHX4, LPL, OLFM3, STAC2, SYT4, FSTL1, SST, OCIAD2, LDHB, CD63, SOX4, CNR1, CAMK2A, SHISA4, CLU, MAN1A1, RBFOX1, PLCXD3, C1QL1, HS3ST4, SNAP25, DPP10, TMEM141, KIT, NYAP2, CRTAC1, VIP, CNTN5, NRGN, CABP1, FBLL1, GPX3, MPPED1, RRAS2, ST3GAL6, CDH7, PACSIN2, TSPAN13, PRLR, TMEM44, FYN, ZWINT, CCDC136, GRIN2A, NKX2-1, KCTD8, FGF12, RASGRP2, SRRM4, KCNIP4, ABTB3, HRK, ADARB2, KCNAB3, TMEFF1, BTBD3, TIAM1, NEFL, APOE, GAL, IDI1, KCNMB4, EPHA7, PDCD4, HAPLN1, KIAA1549L, TUBB2B, UNC80, CLIC4, AK5, UTRN, RAB6B, SLC10A4, PCDH8, SIRT2, ARPP21, KCNB2, UNC5D, PPP2R2B, CARTPT, GABRG1, KCTD6, RNF152, NFIA, HS6ST2, SLC7A14, BCL6, HMGCS1, FNDC5, GABRA1, HOPX, ZMAT4, NR2F2, CDH9, NAP1L5, KCNK1, KCNJ3, GPM6A, RGS6, BCL11B, EPHA4, GAD1, ELMO1, TTC3, SMIM18, MAPK10, PCP4, IGSF8, RGS4, TMSB4X, ID2, SH3GL3, RASGRP1, TTC39B, NTM, RGS2, RGCC, ACLY, PTPRZ1, NINJ1, STXBP1, LMO3, MINAR1, DGKG, FAM81A, MEF2C, VSTM2L, NFIB, CNTNAP1, KIF5C, TOX, PGM2L1, CLDN11, THSD7A, PGRMC1, PCDH15, CPLX3, NSF, RNF13, NCS1, EFNB3, SEMA3E, ARNT2, GRB14, RASD2, MXRA7, DDAH1, S100A10, SYT2, NTRK3, RCN1, PCDH19, RPH3A, CTSD, COL25A1, NEFH, NKAIN3, PRKACB, CPNE7, FABP5, EPS8, HPCA, NAPB, GNG13, NREP, SLC4A10, TMOD1, SPON1, ANKRD34B, BCAS1, ENPP2, GRM5, MAG, UCHL1, ATP6V1G2, VSTM2A, SCG2, IFI27, TENM3, CSPG5, PRKCE, SMC2, LOC728392, SNCB, BARX2, CDKN1A, TRPC5, RSPO3, VCAN, PLXNA4, PTHLH, PDE11A, ATP1A3, FLRT2, TIMP3, HPCAL4, HLA-A, CRISPLD1, SLC6A1, FOSB, MYL12A, SERTM1, FJX1, TUBA4A

Column: Table_1.XLSX-Table4a_DEG_SC-AS_annotation-Unnamed_1
Caption: 10%-fold-change (FC) threshold across the MGE subtypes from both brain regions (Figure 5A and **Supplementary Table 1**)  Click here for additional data file
Genes (209): ACHE, SLIT2, SYP, ARX, MAF, CDH2, SEZ6, CDH13, MPPED2, NRSN1, ATP1A3, RAB3C, QKI, SOCS2, SOX4, SLC7A3, SCN8A, DLGAP1, NRGN, UNC13C, FUT9, GABBR2, NRXN3, HPCA, CNTN5, GRIA1, CSPG5, CELF4, PACSIN1, ALCAM, SLC6A17, RBFOX1, PLXNA4, ATP2B2, LAMB1, RAB6B, BCL11A, PLEKHO1, KCND2, GABRG3, CALB2, CTNND2, NFIA, OSBPL3, SNAP25, APOE, CNTNAP4, ZNF804A, KCNA1, MYO5A, SCN1B, SPP1, KCNK2, TOX3, EGR1, RAP2A, PGRMC1, FRMPD4, SCG2, RGS4, MT3, SYNM, DPYSL3, DCLK1, GRIN2B, GLUL, SNAP91, CHGA, CLU, CIT, ENC1, PTN, YWHAH, RORA, CNTNAP2, TAC3, OLFM3, ROBO2, MAFB, MEF2C, CAMK4, MBP, SLC12A5, BTG2, SYNGR3, NFASC, TENM1, CPLX2, SLC32A1, OPCML, RAP1A, CYP51A1, NTRK3, RAB27B, PRKCA, PRDX6, SPOCK2, MYT1L, SLC38A1, PPARGC1A, SRRM4, IMPACT, STXBP1, HMGCS1, NPAS4, LMO4, UCHL1, RELN, CPNE5, YWHAQ, STK32C, RIMS1, THY1, NDRG4, AHI1, ERBB4, FLRT2, GABRA1, YWHAG, NETO1, KCNC4, ITPR1, SEMA5A, GRIA4, FOS, IGSF8, NELL2, CPLX1, PSD, EEF1A2, UTRN, TSPAN13, GABRD, CAMK2A, SCRT1, RGS12, NINJ1, HPCAL4, CALB1, DPP10, NPTN, PCSK2, OXR1, CA10, ADCY1, ENHO, SPARCL1, TMEM108, PLCB1, PLXNA2, BCL6, GRIA3, PTPRZ1, CBLN2, LPL, NFIB, KCNQ3, SYT1, SLC25A1, EFNA5, GRIK3, PPM1H, NR4A2, GABRA4, RRAS2, KCTD8, GRIN1, NDRG2, CADM1, RAMP1, RGS7BP, HAPLN1, TIMP2, SATB1, CACNA2D3, NR2F2, NPY, SERPINI1, TENM3, SLC6A1, OLFM1, GAD1, UGT8, NRP1, PARM1, SLC4A10, GABRG2, PCDH19, KCNS3, CNTN4, GPM6A, GRIN3A, LGALS1, B3GAT1, SLC1A2, FYN, KCND3, ADARB2, CNKSR2, EFNB3, NTM, GRIN2A, SCN1A, LRFN5, MAP4K4, PRKCB, NETO2, NREP, RIT2

Column: Table_1.XLSX-Table4c_All_SFARI-Top-ranked_SFARI_used_for_mapping_with_DEGs
Caption: 10%-fold-change (FC) threshold across the MGE subtypes from both brain regions (Figure 5A and **Supplementary Table 1**)  Click here for additional data file
Genes (933): PRKAR1B, OR2M4, ANXA1, PCCB, TSC2, SDC2, NCKAP1, GPC4, BRD4, PCDHA8, APBA2, WASF1, PON1, OR52M1, DPP3, IRF2BPL, GALNT8, PAFAH1B2, SCP2, HECTD4, DMWD, LRBA, DIP2C, RALGAPB, IQSEC2, ARX, PRODH, GRIP1, OR1C1, NUP133, GDA, ICA1, KCTD13, PRPF39, SRSF11, ACHE, GLIS1, PRICKLE2, IL1RAPL1, SLC25A39, CNTNAP4, NF1, GRIK3, INTS1, CACNA1A, BRSK2, RASSF5, AHI1, SLC25A12, ACTL6B, ZC3H4, STXBP5, DOCK8, SMARCA4, MCM6, ZNF517, CSNK1E, GABRB2, PCDHAC1, WNK3, RGS7, HLA-G, RAB39B, SHANK2, SPP2, ITSN1, ZNF827, ARHGEF9, TRPM1, OPHN1, PLXNA3, TNRC6B, UBE3C, HCN1, SLITRK5, CELF6, TBL1X, NSMCE3, CCDC91, SNTG2, SLC29A4, LRFN5, PPP2R1B, LRRC1, SCN4A, CACNA1I, DNER, STXBP1, RBFOX1, ZNF18, VEZF1, NIPBL, CECR2, PTPRB, EBF3, CACNA2D3, NIPA2, PYHIN1, RNF25, CAPN12, CNTNAP5, CASK, CLTCL1, MEMO1, MTHFR, MBD3, DLGAP1, EXOC5, MSANTD2, SAMD11, TCF20, SLC22A9, DDC, CDK13, MEIS2, WAC, CIMAP1D, OTUD7A, NEXMIF, BRAF, LMX1B, SEZ6L2, LRFN2, GRID2IP, UNC80, ASMT, FBXO40, EIF4E, RBM27, DEAF1, CDC42BPB, MBD6, TBC1D5, HMGN1, UBE2H, ATP6V0A2, ATP10A, CGNL1, TPO, EPC2, USH2A, SATB1, VPS13B, ADK, CTCF, CDH8, PAPOLG, SLC7A3, RAB2A, SMG6, PARD3B, HOMER1, AGO3, KMT5B, PEX7, ZBTB16, SCN2A, PLXNA4, STX1A, FMR1, KMT2C, HNRNPH2, ST7, NRCAM, CACNA1D, GNB1L, ASH1L, CUL3, AGAP2, SMAD4, TCF7L2, XPO1, GALNT13, CUX1, NXPH1, STYK1, KCNJ15, TRIP12, MFRP, LIN7B, WDFY3, POLA2, FAM47A, ZNF462, DYDC1, NTRK3, KCNMA1, NRP2, GNAS, MED13L, KIF13B, CNTN4, DHX30, CHD3, SLC1A1, NINL, STAG1, YWHAG, SPEN, SMC1A, TET2, NR1D1, DNAH10, NTRK2, HTR3C, SATB2, AGO1, GATM, WDR26, AGTR2, CMIP, ZSWIM6, INPP1, CASZ1, TBC1D23, TAOK1, DRD1, PCDHA6, SNX14, KIF5C, SASH1, FOXP1, TUBGCP5, CACNA1G, GRIK5, GUCY1A2, DLG4, EXT1, CHD8, NLGN4Y, SAE1, UPF2, XPC, TRIM23, ARNT2, PCDHA11, NBEA, NDUFA5, DYDC2, NUDCD2, BCL11A, ADA, CADPS2, NTNG1, CACNA2D1, TEK, ARHGEF10, ASTN2, GALNT14, GRID2, RLIM, GRM5, CNOT3, KCNK7, SH3RF3, GABRA3, CDH22, PCDHA2, CNTN6, CYFIP1, SLC9A9, AGMO, CELF4, CORO1A, PHRF1, EPPK1, GABRB3, KDM4C, USP7, CDH13, MYO9B, SKI, KRT26, RAC1, CDH9, PNPLA7, PSD3, PHF21A, LZTR1, LRRC4, CACNA1H, SYAP1, KLF16, KCNS3, SETD2, RNF135, NAALADL2, DYRK1A, NUP155, TCF4, MUC4, KCND3, EFR3A, MAPK3, SLC24A2, CTNNB1, BTAF1, HS3ST5, SGSH, KAT6A, RAD21L1, CMPK2, SHANK1, ADCY3, FOXP2, FHIT, SLC25A27, RPS6KA3, AGO4, PTK7, HCFC1, INTS6, ARHGAP32, ATP1A1, OXT, DLG1, HIVEP2, BAZ2B, ADRB2, NRXN1, MAGEL2, AKAP9, DENR, ZNF292, PATJ, PCDHAC2, SON, FAT1, GRIA2, PHIP, TSPAN4, MYH10, NR3C2, HLA-B, SF3B1, TOP3B, EGR3, RIMS1, CTTNBP2, ARHGAP5, PTEN, PBX1, PPP1R1B, PAK2, MCPH1, GPX1, SET, MBOAT7, GFAP, CSMD1, ZC3H11A, ZNF713, KMT2E, POT1, YY1, KCND2, HDAC8, ASAP2, MBD4, JMJD1C, NRXN3, CDH11, TTI2, ZNF385B, GIGYF2, ZNF804A, MBD1, ACY1, TSPAN7, CNTN3, GGNBP2, HNRNPU, PRKCA, RIMS3, SSRP1, ACE, GTF2I, MYO1E, BBS4, AMT, BRCA2, TSPAN17, DMPK, PAH, NFE2L3, PHF8, IQGAP3, DAGLA, GIGYF1, PCDHA1, ZMYND11, MDGA2, KDM6B, HUWE1, ALDH1A3, UPF3B, CHRNA7, MACROD2, PRKDC, NR4A2, USP9Y, PLN, NIPA1, SLC38A10, SGSM3, ATRX, DST, ZNF774, KPTN, USP9X, THBS1, SPARCL1, ADSS2, ANK3, TRRAP, UBR1, RAI1, CD276, CLCN4, SBF1, UBN2, MIB1, CREBBP, TRPC6, CPZ, P4HA2, HDLBP, HTR3A, LDB1, PCDHA4, LRRC4C, HIVEP3, CHMP1A, CAMK2B, PIK3R2, EXOC3, APBB1, CYP11B1, IL1RAPL2, NCKAP5, FRK, ELAVL3, ZNF626, DLGAP2, PPP2R5D, EMSY, SLC35B1, SPAST, SLC7A5, NAV2, KAT2B, SLC6A8, C4B, CIB2, SMARCA2, METTL26, PCDHA10, SLC6A1, ERMN, KANSL1, CACNA1B, LRP2, TAF6, SYN2, GRIK4, PLXNB1, NTNG2, DPP10, KRR1, DDX53, DLL1, TAF1, MYT1L, HLA-DRB1, GRIK2, ABCA10, SMARCC2, DIP2A, PTGS2, SRPRA, FGA, TSLIG3C, PLAUR, AUTS2, ZMIZ1, BCAS1, RFX3, SYN1, GRIN2B, CACNA1E, ZNF548, TM4SF20, SRGAP3, BICDL1, SNX5, PDE1C, DRD2, RPS6KA2, EPHB2, PPFIA1, GAS2, PREX1, ADNP, MAOB, DNMT3A, IMMP2L, OTX1, TRIO, GRM7, CIBAR2, RAPGEF4, ZWILCH, MUC12, CAMK4, ELAVL2, WDFY4, PCDH15, DIPK2A, AVPR1B, NR2F1, PPP2CA, DEPDC5, PDCD1, DMD, OR2T10, PCDHA9, PCDH19, CHRM3, SIN3A, PPM1D, FEZF2, APH1A, CHAMP1, STK39, DAPP1, BCORL1, ARHGAP11B, DNAH17, PCDHA12, HDAC4, MED12L, CNTNAP3, KANK1, CX3CR1, KHDRBS2, PCDHA13, WWOX, PCDHA7, SLC12A5, CD99L2, ASB14, ATP2B2, KCNQ3, CDK8, COL28A1, GPC6, FABP5, EEF1A2, ALDH5A1, RHEB, QRICH1, DLX6, DLG2, PDK2, EXOC6B, HLA-DPB1, PLCB1, NAA15, CCNK, TRAPPC6B, CC2D1A, CD38, ITPR1, DRD3, FBN1, NRXN2, KDM5C, CDKL5, ODAD4, PTBP2, UBE3A, AGAP1, SMURF1, PHB1, ACTB, GSTM1, ILF2, SRCAP, DPYD, PACS2, USP45, ADSL, CARD11, VIL1, SETDB1, HSD11B1, CUX2, POU3F3, RELN, GPD2, CEP135, SOD1, ADCY5, AR, SLC1A2, FBXO33, SYT17, SYNCRIP, OCRL, TERB2, SLC7A7, KATNAL1, MECP2, ABCA13, ASXL3, MLANA, LZTS2, TM4SF19, ANK2, AZGP1, FOXG1, PPP5C, TLK2, LILRB2, KDM4B, CHRNB3, GNAI1, UIMC1, ROBO2, CNGB3, KMT2A, DPYSL3, ASPM, CPEB4, OFD1, NFIB, ERBIN, BRWD3, DUSP15, DPP6, SLC6A3, PTPN11, SETD1B, MET, HLA-A, RNF38, PHF12, CTNNA3, THRA, AVPR1A, GRIN1, PTPRC, ARID1B, GRID1, TBC1D31, PER1, ZMYND8, PXDN, CYLC2, KATNAL2, TERF2, BCKDK, SLC6A4, ZNF559, PTCHD1, DDX3X, KDM3B, MNT, DIXDC1, TM9SF4, PPP1R9B, PER2, DOCK4, GABBR2, LEP, H2BC11, ZFYVE26, CTNND2, CCNG1, FAN1, MED13, PTPRT, ELP4, SCN1A, ELOVL2, SYNJ1, ANKS1B, PCDH10, MRTFB, SLC9A6, LAMA1, HYDIN, NLGN2, SIK1, NLGN1, HEPACAM, TRIM33, ABAT, PCCA, GABRG3, RPL10, CACNB2, LRP1, BST1, CPT2, TBX1, AHDC1, AP2S1, PLCD4, CSDE1, NEO1, CHKB, DLGAP3, TBL1XR1, DVL3, MYO5A, MAOA, DOCK1, MSR1, CNTN5, NEGR1, AGBL4, TRAPPC9, UBR5, USP15, CDH10, POMGNT1, TAF1C, HOXA1, MCM4, DLX3, CHD1, FCRL6, DISC1, WNT1, ADORA3, PSMD12, GPR37, TRAF7, PCM1, DPP4, CTNNA2, GRIA1, CHD7, GOLM2, GPR85, IL1R2, PRICKLE1, SLC45A1, MARK1, SERPINE1, LAMB1, KCNB1, DYNC1H1, YWHAE, PRKD1, MEF2C, TRIM32, CADPS, MTF1, EIF4G1, TDO2, NCOA1, CLN8, ESRRB, NLGN4X, DSCAM, ZBTB20, PRUNE2, TBCK, GRIN2A, GLO1, AMPD1, NLGN3, GLRA2, TMEM39B, OXTR, PRR12, RERE, DPYSL2, CCSER1, CEP41, YTHDC2, ARID2, KIAA0232, CCDC88C, PACS1, EXOC6, MEGF11, PAK1, SCFD2, DOLK, POMT1, AP1S2, MBD5, NTRK1, TAOK2, PITX1, ABCA7, EIF3G, CYP27A1, EP400, RAB43, ATP1A3, TET3, VDR, SHOX, SETD5, BIRC6, ACTN4, ST8SIA2, FRMPD4, PCDHA5, CAPRIN1, KDM6A, CA6, NACC1, DMXL2, MYO16, PIK3CG, VSIG4, KDM5B, RORB, EHMT1, SETBP1, TSHZ3, SYT1, CEP290, HRAS, NCOR1, NFIA, TSPOAP1, KIF14, TECTA, KIRREL3, GPHN, YEATS2, SCN8A, HTR1B, NSD1, CIC, ITGB3, NUAK1, VASH1, PCDH9, MEGF10, CAMK2A, DNAH3, CNKSR2, UNC79, SMC3, NPAS2, DHCR7, ANKRD11, KIAA1586, ETFB, PRKD2, RIT2, SUPT16H, UNC13A, RAB11FIP5, HERC2, PCDH11X, CACNA1C, KCNC1, LEO1, CACNA1F, MYO5C, CLASP1, SND1, SCN9A, TANC2, REEP3, LNPK, SLC22A15, MAP1A, PCDHA3, EN2, SEMA5A, DLX2, PHF3, ESR2, HECW2, POGZ, KCNQ2, SETDB2, P2RX5, TSC1, MYH4, TMLHE, RORA, JARID2, RHOXF1, SLC27A4, RANBP17, PRKN, KDM1B, ADORA2A, PAX6, CNTNAP2, EP300, NFIX, CADM1, SLC4A10, CHD2, SOX5, VAMP2, ERG, CCT4, ALG6, RAD21, SHANK3, PHF2, PRKCB, MTOR, MKX, RALA, CNR1, TBR1, SYNE1, BTRC, SNAP25, TTN, SLCO1B3, CADM2, SYNGAP1, PAX5, FBXO11, AFF2, KCNJ10, CCIN, GABRA4, CUL7

Column: Table_1.XLSX-Table4c_All_SFARI-Unnamed_3
Caption: 10%-fold-change (FC) threshold across the MGE subtypes from both brain regions (Figure 5A and **Supplementary Table 1**)  Click here for additional data file
Genes (938): TSPAN7, SLC25A12, NINL, SETDB2, WDR26, ZNF559, DLG4, NAALADL2, KCNB1, CEP135, DYDC1, ZNF774, NRCAM, ATRX, CX3CR1, SF3B1, GALNT13, SLC7A7, GPR85, JARID2, SLC6A8, KCTD13, HS3ST6, STK39, DIXDC1, RALA, MACROD2, RAC1, HTR3C, TBL1X, SBF1, RORB, SMARCA2, DLX2, SMC1A, MIB1, DHX30, ZMYND11, PHF8, TM4SF19, PRKD1, USP7, VSIG4, TLK2, ATP6V0A2, PNPLA7, EBF3, MSANTD2, RAB2A, MYH10, SETD2, NR2F1, CTCF, HLA-A, ADSS2, MYO16, ALDH5A1, NF1, PHF3, RELN, PPM1D, ADORA2A, HNRNPH2, AVPR1B, SOX5, SCN8A, CHRM3, CHD3, TRPC6, RIMS3, PPP5C, HUWE1, SSRP1, ADNP, ACTL6B, ZNF517, METTL26, TAF1C, NFIB, DDX3X, PHRF1, TET2, EIF4E, ARHGAP11B, BBS4, TCF7L2, DMD, HCN1, PXDN, GIGYF2, RHEB, SETD5, TRIO, SETD1B, HMGN1, DLGAP1, POU3F3, ASMT, WASF1, ZNF827, RAPGEF4, NEXMIF, HTR3A, NUP133, MBOAT7, SMC3, DMWD, DRD3, PDCD1, PYHIN1, HECW2, LRRC4, PAPOLG, GDA, PRICKLE2, TUBGCP5, PER1, CACNA1F, MBD4, DRD1, CTNNA3, ZNF804A, KIF13B, CDKL5, BRD4, SUPT16H, LRBA, PCDH19, TRIP12, BICDL1, GABRA4, ADRB2, KDM5B, DAPP1, KAT6A, TRPM1, ARHGAP5, CGNL1, PCDHA1, PCDH10, GTF2I, VASH1, TOP3B, NEO1, MED13L, FBXO33, DMXL2, XPO1, TAOK1, UBR5, AHDC1, DNAH10, NRXN2, PCCB, PRODH, WNK3, DLG1, SEZ6L2, VPS13B, CNTN4, TBR1, SMARCA4, PPP1R1B, AZGP1, NPAS2, CDH13, UBR1, RPS6KA3, PTPRC, CIBAR2, AP1S2, CADM1, OTUD7A, PTGS2, SKI, GATM, CACNA1B, OR52M1, HLA-B, GRIA2, NACC1, MBD1, NCKAP5, SCN1A, SLC27A4, TTN, PON1, MAGEL2, PTK7, SRGAP3, ITPR1, SLC7A3, CD38, PSD3, BCAS1, ZC3H4, DISC1, LIN7B, NTRK2, SND1, PRKCA, GRIN1, SPAST, YWHAG, SIK1, SDC2, AR, DYRK1A, APBA2, SPEN, VIL1, OR2T10, PAK2, CIB2, ODAD4, ZNF462, SLC38A10, DEAF1, CACNA1G, DUSP15, ACTB, MDGA2, KCNQ3, PCDHA7, OXTR, SATB1, KDM6A, CNOT3, SLC6A1, THBS1, SATB2, AMT, NFIX, FOXP1, NUDCD2, GABRB2, CCNG1, GRIA1, USP45, TECTA, JMJD1C, TANC2, DPYD, GPX1, PCDHA5, DPYSL2, GLO1, AGAP1, GRM7, DST, NRXN3, TBL1XR1, CASK, SYNJ1, FGA, CHD1, BCL11A, CACNA1I, DLGAP3, PARD3B, GABRB3, PPP2R1B, NOTCH2NLA, HLA-G, CACNA1A, VEZF1, BCKDK, TMLHE, SH3RF3, TMEM39B, NRP2, USP15, BRCA2, DIP2A, CCNK, HDLBP, MSR1, PRICKLE1, FOXP2, INTS1, KCNJ15, EPPK1, PHIP, AGO3, DLX3, PCDHA13, KCND2, PTPRB, MARK1, DPP6, KATNAL1, PCDHAC2, TPO, POMT1, CC2D1A, SCN2A, SLC1A2, PTPN11, ARHGEF9, BTRC, CTNNA2, RLIM, SMARCC2, ELAVL2, PCDHA9, LAMA1, DNMT3A, PRKD2, DDC, NAV2, TM4SF20, TDO2, RANBP17, ITGB3, ZSWIM6, SHANK1, TAF1, MUC12, POGZ, GFAP, NEGR1, NLGN3, RGS7, GLRA2, NCKAP1, DPP4, PTBP2, EP400, SLC7A5, EXOC3, RNF38, PACS2, PSMD12, SMAD4, RNF25, PER2, CACNA1D, RBM27, NUP155, NDUFA5, PALS2, PACS1, ARNT2, STYK1, MNT, IQGAP3, KCNMA1, PCDHA6, CYLC2, CREBBP, YEATS2, C15orf62, CHD2, TRIM33, HOMER1, SCN4A, DAGLA, EHMT1, CHRFAM7A, GALNT8, MAPK3, UBN2, CEP41, NXPH1, EEF1A2, ASTN2, CEP290, KMT2C, PPP2CA, ZBTB20, LEO1, PCDHA8, MYO9B, KCNS3, CHD7, SLC6A4, SGSH, SRPRA, TNRC6B, DDX53, ARX, DOCK4, ETFB, PLCB1, DEPDC5, ADA, CACNA1C, GPHN, RPL10, PRKN, ZMIZ1, MYT1L, DLX6, ERBIN, PCDH15, CMIP, CPEB4, ACTN4, TBC1D31, GPR37, ZNF292, SYNE1, NTRK3, KMT2E, PHF21A, NTNG2, KANSL1, DLGAP2, HDAC8, PRKDC, RAD21, CHMP1A, UIMC1, ACE, ZWILCH, FABP5, KANK1, ESRRB, C12orf57, MED13, P4HA2, CORO1A, GPD2, KAT2B, CELF6, DYNC1H1, KPTN, FAT1, RASSF5, MLANA, GPC6, USP9Y, OR1C1, RNF135, CADPS, NIPBL, MFRP, CELF4, ADCY3, PCDH9, SCFD2, QRICH1, GALNT14, MCM6, CTNND2, ABCA7, TSLIG3C, ANK3, PIK3R2, GABBR2, ASPM, CAPRIN1, IQSEC2, CHAMP1, SOD1, NTRK1, PAFAH1B2, GRIP1, SYAP1, PRR12, FCRL6, BAZ2B, PPP1R9B, HIVEP3, NIPA1, MKX, PBX1, CD276, DPP10, IL1RAPL1, MUC4, DENR, ALDH1A3, ADK, ARID1B, AGO4, TSC1, BIRC6, SLC4A10, RORA, CNGB3, KCNK7, SNTG2, SGSM3, USP9X, PRPF39, TSPAN17, LILRB2, NBEA, SRCAP, DOCK1, SHOX, SLC9A9, CTNNB1, RAD21L1, LRRC4C, SERPINE1, OPHN1, UBE2H, RHOXF1, KHDRBS2, HYDIN, ATP1A3, DSCAM, SYT1, SLITRK5, TCF4, EIF3G, UPF3B, PLCD4, DLG2, CDK8, PAX5, BRSK2, BCORL1, CLN8, ADCY5, XPC, MRTFB, SYNCRIP, FEZF2, GGNBP2, PTCHD1, MAOB, NSMCE3, ABAT, SAE1, CDK13, NLGN1, ARHGAP32, PHB1, UNC13A, IL1R2, TERF2, ST8SIA2, DRD2, KRT26, CDH10, VDR, UNC79, H2BC11, PCDHA12, MCPH1, CNTNAP3, HSD11B1, KDM3B, HOXA1, CUL7, GRIK2, LRFN5, PPFIA1, MET, ABCA13, CACNA2D3, MEF2C, NTNG1, ZNF385B, LDB1, PCDH11X, SPARCL1, TRAF7, ESR2, EXOC6B, PHF12, GNAI1, ROBO2, KCNQ2, HECTD4, CLTCL1, HDAC4, CTTNBP2, PLXNA3, KCND3, SNX5, CASZ1, HRAS, LEP, DLL1, KIAA0232, SHANK3, KLF16, AHI1, GIGYF1, NUAK1, ZNF626, GAS2L2, PCCA, SASH1, UBE3C, DHCR7, RPS10, TAOK2, GNAS, CNTNAP2, PTPRT, ATP1A1, POMGNT1, FAN1, YWHAE, GRID2, FBXO40, CYFIP1, BRAF, PCDHA4, CR1, LRFN2, EP300, PAH, TBC1D23, HLA-DRB1, VAMP2, USH2A, MYO5A, CAMK4, TSPOAP1, SLC22A15, GNB1L, NCOA1, AUTS2, ACD, GRIN2B, MYO5C, LZTR1, LAMB1, CCT4, SOS1, KIF5C, SHANK2, LMX1B, PCDHA2, LZTS2, GUCY1A2, LRP2, PTEN, TM9SF4, PCDHA10, KIAA1586, SRSF11, CNTNAP5, DNAH17, GABRG3, MBD3, SIN3A, TSPAN4, SYN1, CSDE1, CACNB2, CADM2, ZNF548, SNX14, KRTAP11-1, RIT2, CNTN5, GABRA3, SLC35B1, ANXA1, HLA-DPB1, SMURF1, ERG, ACHE, CYP27A1, NLGN4X, PREX1, SLC24A2, REEP3, KATNAL2, CACNA2D1, CNKSR2, MEIS2, MBD6, SLC29A4, RPS6KA2, OXT, TERB2, AFF2, EXOC6, DYDC2, FBXO11, KDM5C, APBB1, SYT17, OFD1, TBC1D5, APH1A, MTF1, SLC25A39, MAP1A, TSHZ3, DIP2C, MBD5, SLC25A27, RERE, TTI2, CD99L2, GRID2IP, CACNA1E, TCF20, HERC2, YTHDC2, CMPK2, NRXN1, FRK, SAMD11, DVL3, BTAF1, P2RX5, INTS6, KMT5B, SCP2, FOXG1, ERMN, UPF2, WDFY4, KMT2A, ADSL, INPP1, ASXL3, EGR3, TBCK, TRAPPC9, SLC9A6, SNAP25, CECR2, CCSER1, FRMPD4, FAM47A, PITX1, PHF2, HIVEP2, RFX3, WNT1, FBN1, CLCN4, OCRL, KIRREL3, ADORA3, DPP3, TET3, SLC45A1, COL28A1, AVPR1A, ACY1, EIF4G1, PDK2, EMSY, POLA2, BRWD3, ZC3H11A, YY1, AMPD1, AGMO, GPC4, CPZ, DNER, ELP4, SMG6, LNPK, STX1A, LRRC1, MTHFR, EXT1, CNTN6, HTR1B, TRAPPC6B, AGO1, ARHGEF10, CDC42BPB, PPP2R5D, PCDHA3, HCFC1, SLC22A9, FHIT, HEPACAM, ASH1L, CUX1, DPYSL3, CUL3, TEK, MTOR, GRIN2A, GRID1, CDH22, NFE2L3, PAK1, ZBTB16, RALGAPB, AP2S1, CNTNAP4, UNC80, PLN, SLC1A1, RAB39B, AGTR2, ILF2, PCDHAC1, KDM4C, NFIA, TAF6, CLASP1, NAA15, KDM1B, TRRAP, CYP11B1, TBX1, PLXNA4, WDFY3, CIC, KCNJ10, GRIK3, NLGN4Y, EXOC5, CHD8, GRM5, NR1D1, ST7L, PRKCB, ELOVL2, STXBP1, CDH9, HNRNPU, PCM1, CPT2, MAOA, GRIK5, ALG6, STXBP5, ANKS1B, RBFOX1, ATP2B2, NSD1, ICA1, OTX1, PLAUR, UBE3A, CCDC91, CAMK2A, EPC2, CIMAP1D, TRIM23, SLCO1B3, CAMK2B, CDH11, KIF14, PAX6, SYN2, TSC2, DNAH3, CADPS2, EFR3A, PRKAR1B, CUX2, DOCK8, SETBP1, DIPK2A, GRIK4, NR3C2, SLC12A5, WAC, IMMP2L, MED12L, ZNF18, NIPA2, EN2, ZNF713, PDE1C, ZFYVE26, CSNK1E, PATJ, RIMS1, KDM6B, SPP2, TRIM32, CNR1, WWOX, NLGN2, IL1RAPL2, AGAP2, MYH4, ASB14, CSMD1, KDM4B, BST1, CCIN, CARD11, LRP1, ABCA10, CAPN12, ZMYND8, RAI1, GOLM2, RAB11FIP5, STAG1, ANK2, EPHB2, CHKB, SCN9A, NCOR1, SEMA5A, CNTN3, OR2M4, AKAP9, ATP10A, ELAVL3, GSTM1, IRF2BPL, ASAP2, MEMO1, FMR1, CDH8, DMPK, PRUNE2, ITSN1, ANKRD11, CA6, PCDHA11, PLXNB1, PEX7, MYO1E, MEGF10, RAB43, PIK3CG, CACNA1H, SLC6A3, MECP2, ARID2, SETDB1, MCM4, GLIS1, MEGF11, CCDC88C, SYNGAP1, NR4A2, KRR1, AGBL4, THRA, KCNC1, DOLK, CHRNB3
